Paper: PMC9491090
Gene lists read by software from the paper's tables and supplementary files (Rummagene). Names were converted to human gene symbols, whatever the organism studied; row order is not kept.

Column: Table_2.xlsx-Sheet1-ALPK2
Caption: (GAPDH) was utilized as the endogenous control. The primer sequences used were shown in **Supplementary Table S2**  The sequence of qRT-PCR primers  Click here for additional data file
Genes (6): CAMKV CIT GASK1B MAST1 PTK6 TTK

Column: Table_1.xlsx-human_kinome_gene_list-Official_Symbol
Caption: 538 kinase-related genes were retrieved from the previous literature (16) and are provided in **Supplementary Table S1**  Human kinome and the kinome plasmid library  Click here for additional data file
Genes (536): AAK1 ABL1 ABL2 ABR ACVR1 ACVR1B ACVR1C ACVR2A ACVR2B ACVRL1 ADCK1 ADCK2 ADCK5 AKT1 AKT2 AKT3 ALK ALPK1 ALPK2 ALPK3 AMHR2 ANKK1 ARAF ATM ATR AURKA AURKB AURKC AXL BAZ1A BAZ1B BCKDK BCR BLK BLVRA BMP2K BMPR1A BMPR1B BMPR2 BMX BRAF BRD2 BRD3 BRD4 BRDT BRSK1 BRSK2 BTK BUB1 BUB1B CAMK1 CAMK1D CAMK1G CAMK2A CAMK2B CAMK2D CAMK2G CAMK4 CAMKK1 CAMKK2 CAMKV CASK CDC42BPA CDC42BPB CDC42BPG CDC7 CDK1 CDK10 CDK11A CDK11B CDK12 CDK13 CDK14 CDK15 CDK16 CDK17 CDK18 CDK19 CDK2 CDK20 CDK3 CDK4 CDK5 CDK6 CDK7 CDK8 CDK9 CDKL1 CDKL2 CDKL3 CDKL4 CDKL5 CERT1 CHEK1 CHEK2 CHUK CILK1 CIT CLK1 CLK2 CLK3 CLK4 COQ8A COQ8B CSF1R CSK CSNK1A1 CSNK1A1L CSNK1D CSNK1E CSNK1G1 CSNK1G2 CSNK1G3 CSNK2A1 CSNK2A2 DAPK1 DAPK2 DAPK3 DCLK1 DCLK2 DCLK3 DDR1 DDR2 DMPK DSTYK DYRK1A DYRK1B DYRK2 DYRK3 DYRK4 EEF2K EGFR EIF2AK1 EIF2AK2 EIF2AK3 EIF2AK4 EPHA1 EPHA10 EPHA2 EPHA3 EPHA4 EPHA5 EPHA6 EPHA7 EPHA8 EPHB1 EPHB2 EPHB3 EPHB4 EPHB6 ERBB2 ERBB3 ERBB4 ERN1 ERN2 FAM20A FAM20B FAM20C FASTK FER FES FGFR1 FGFR2 FGFR3 FGFR4 FGR FJX1 FLT1 FLT3 FLT4 FRK FYN GAK GASK1A GASK1B GRK1 GRK2 GRK3 GRK4 GRK5 GRK6 GRK7 GSK3A GSK3B GTF2F1 GUCY2C GUCY2D GUCY2F HASPIN HCK HIPK1 HIPK2 HIPK3 HIPK4 HUNK IGF1R IKBKB IKBKE ILK INSR INSRR IRAK1 IRAK2 IRAK3 IRAK4 ITK JAK1 JAK2 JAK3 KALRN KDR KIT KSR1 KSR2 LATS1 LATS2 LCK LIMK1 LIMK2 LMTK1 LMTK2 LMTK3 LRRK1 LRRK2 LTK LYN MAK MAP2K1 MAP2K2 MAP2K3 MAP2K4 MAP2K5 MAP2K6 MAP2K7 MAP3K1 MAP3K10 MAP3K11 MAP3K12 MAP3K13 MAP3K14 MAP3K15 MAP3K19 MAP3K2 MAP3K20 MAP3K21 MAP3K3 MAP3K4 MAP3K5 MAP3K6 MAP3K7 MAP3K8 MAP3K9 MAP4K1 MAP4K2 MAP4K3 MAP4K4 MAP4K5 MAPK1 MAPK10 MAPK11 MAPK12 MAPK13 MAPK14 MAPK15 MAPK3 MAPK4 MAPK6 MAPK7 MAPK8 MAPK9 MAPKAPK2 MAPKAPK3 MAPKAPK5 MARK1 MARK2 MARK3 MARK4 MAST1 MAST2 MAST3 MAST4 MASTL MATK MELK MERTK MET MINK1 MKNK1 MKNK2 MLKL MOK MOS MST1R MTOR MUSK MYLK MYLK2 MYLK3 MYLK4 MYO3A MYO3B NEK1 NEK10 NEK11 NEK2 NEK3 NEK4 NEK5 NEK6 NEK7 NEK8 NEK9 NIM1K NLK NME1 NME2 NME3 NME4 NME5 NME6 NME7 NME8 NME9 NPR1 NPR2 NRBP1 NRBP2 NRK NTRK1 NTRK2 NTRK3 NUAK1 NUAK2 OBSCN OXSR1 PAK1 PAK2 PAK3 PAK4 PAK5 PAK6 PAN3 PASK PBK PDGFRA PDGFRB PDIK1L PDK1 PDK2 PDK3 PDK4 PDPK1 PEAK1 PHKG1 PHKG2 PIK3R4 PIM1 PIM2 PIM3 PINK1 PKDCC PKMYT1 PKN1 PKN2 PKN3 PLK1 PLK2 PLK3 PLK4 PNCK POMK PRAG1 PRKAA1 PRKAA2 PRKACA PRKACB PRKACG PRKCA PRKCB PRKCD PRKCE PRKCG PRKCH PRKCI PRKCQ PRKCZ PRKD1 PRKD2 PRKD3 PRKDC PRKG1 PRKG2 PRKX PRP4K PSKH1 PSKH2 PTK2 PTK2B PTK6 PTK7 PXK RAF1 RET RIOK1 RIOK2 RIOK3 RIPK1 RIPK2 RIPK3 RIPK4 RNASEL ROCK1 ROCK2 ROR1 ROR2 ROS1 RPS6KA1 RPS6KA2 RPS6KA3 RPS6KA4 RPS6KA5 RPS6KA6 RPS6KB1 RPS6KB2 RPS6KC1 RPS6KL1 RSKR RYK SBK1 SBK2 SBK3 SCYL1 SCYL2 SCYL3 SGK1 SGK2 SGK3 SIK1 SIK2 SIK3 SLK SMG1 SNRK SPEG SRC SRMS SRPK1 SRPK2 SRPK3 STK10 STK11 STK16 STK17A STK17B STK24 STK25 STK26 STK3 STK31 STK32A STK32B STK32C STK33 STK35 STK36 STK38 STK38L STK39 STK4 STK40 STKLD1 STRADA STRADB STYK1 SYK TAF1 TAF1L TAOK1 TAOK2 TAOK3 TBCK TBK1 TEC TEK TESK1 TESK2 TEX14 TGFBR1 TGFBR2 TIE1 TLK1 TLK2 TNIK TNK1 TNK2 TNNI3K TP53RK TRIB1 TRIB2 TRIB3 TRIM24 TRIM28 TRIM33 TRIM66 TRIO TRPM6 TRPM7 TRRAP TSSK1B TSSK2 TSSK3 TSSK4 TSSK6 TTBK1 TTBK2 TTK TTN TXK TYK2 TYRO3 UHMK1 ULK1 ULK2 ULK3 ULK4 VRK1 VRK2 VRK3 WEE1 WHR1 WNK1 WNK2 WNK3 WNK4 YES1 ZAP70

Column: Table_1.xlsx-plasmid_library_of_the_kinome-Official_Symbol
Genes (464): AAK1 ABL1 ABL2 ABR ACVR1B ACVR1C ACVR2A ACVR2B ACVRL1 ADCK1 ADCK2 AKT1 AKT2 AKT3 ALK ALPK2 AMHR2 ANKK1 ARAF ATR AURKA AURKB AURKC AXL BCKDK BCR BLK BLVRA BMP2K BMPR1A BMPR1B BMPR2 BMX BRAF BRD2 BRD3 BRD4 BRDT BRSK1 BRSK2 BTK BUB1 BUB1B CAMK1 CAMK1D CAMK1G CAMK2A CAMK2B CAMK2D CAMK2G CAMK4 CAMKK1 CAMKK2 CAMKV CASK CDC42BPA CDC42BPB CDC42BPG CDC7 CDK1 CDK10 CDK12 CDK13 CDK14 CDK15 CDK16 CDK17 CDK18 CDK19 CDK2 CDK20 CDK3 CDK4 CDK5 CDK6 CDK7 CDK8 CDK9 CDKL1 CDKL2 CDKL3 CDKL4 CERT1 CHEK1 CHEK2 CILK1 CIT CLK1 CLK2 CLK3 CLK4 COQ8A COQ8B CSK CSNK1A1 CSNK1A1L CSNK1D CSNK1E CSNK1G1 CSNK1G3 CSNK2A1 CSNK2A2 DAPK1 DAPK2 DAPK3 DCLK2 DCLK3 DDR1 DDR2 DMPK DSTYK DYRK1A DYRK1B DYRK2 DYRK3 DYRK4 EEF2K EGFR EIF2AK1 EIF2AK2 EIF2AK3 EPHA1 EPHA10 EPHA2 EPHA3 EPHA4 EPHA5 EPHA6 EPHA8 EPHB1 EPHB3 EPHB6 ERBB2 ERBB3 ERBB4 ERN1 ERN2 FAM20A FAM20B FAM20C FASTK FES FGFR1 FGFR3 FGFR4 FGR FJX1 FLT4 FRK FYN GAK GASK1A GASK1B GRK1 GRK2 GRK3 GRK4 GRK6 GRK7 GSK3A GSK3B GTF2F1 GUCY2C GUCY2F HASPIN HCK HIPK1 HIPK2 HIPK3 HIPK4 IGF1R IKBKB IKBKE ILK INSR INSRR IRAK1 IRAK2 IRAK3 IRAK4 ITK JAK1 JAK3 KALRN KDR KIT KSR1 KSR2 LATS1 LATS2 LCK LIMK1 LIMK2 LMTK2 LRRK1 LYN MAK MAP2K1 MAP2K2 MAP2K3 MAP2K4 MAP2K5 MAP2K6 MAP2K7 MAP3K10 MAP3K11 MAP3K12 MAP3K13 MAP3K14 MAP3K15 MAP3K2 MAP3K20 MAP3K3 MAP3K5 MAP3K6 MAP3K7 MAP3K8 MAP3K9 MAP4K1 MAP4K2 MAP4K3 MAP4K4 MAP4K5 MAPK1 MAPK10 MAPK11 MAPK12 MAPK13 MAPK14 MAPK15 MAPK3 MAPK4 MAPK6 MAPK7 MAPK8 MAPK9 MAPKAPK2 MAPKAPK3 MAPKAPK5 MARK1 MARK2 MARK3 MARK4 MAST1 MAST2 MAST4 MASTL MATK MELK MERTK MET MINK1 MKNK1 MKNK2 MLKL MOK MOS MST1R MTOR MUSK MYLK3 MYO3B NEK1 NEK10 NEK11 NEK3 NEK4 NEK5 NEK6 NEK7 NEK8 NEK9 NIM1K NLK NME1 NME2 NME3 NME4 NME5 NME6 NME7 NME8 NPR2 NRBP1 NRBP2 NTRK1 NTRK2 NTRK3 NUAK2 OXSR1 PAK1 PAK2 PAK4 PAK5 PAK6 PAN3 PASK PBK PDGFRA PDGFRB PDK1 PDK2 PDK3 PDK4 PDPK1 PEAK1 PHKG1 PHKG2 PIK3R4 PIM1 PIM2 PIM3 PINK1 PKDCC PKMYT1 PKN1 PKN2 PKN3 PLK1 PLK2 PLK3 PLK4 PNCK POMK PRKAA1 PRKAA2 PRKACA PRKACB PRKACG PRKCA PRKCB PRKCD PRKCE PRKCG PRKCH PRKCI PRKCQ PRKCZ PRKD1 PRKD2 PRKD3 PRKG1 PRKG2 PRKX PRP4K PSKH1 PSKH2 PTK2 PTK2B PTK6 PTK7 PXK RAF1 RET RIOK1 RIOK2 RIOK3 RIPK1 RIPK2 RIPK3 RIPK4 RNASEL ROCK1 ROR1 ROR2 ROS1 RPS6KA1 RPS6KA2 RPS6KA3 RPS6KA4 RPS6KA5 RPS6KA6 RPS6KB1 RPS6KB2 RPS6KL1 RYK SBK1 SBK2 SCYL1 SCYL2 SCYL3 SGK1 SGK2 SGK3 SIK1 SIK3 SLK SNRK SPEG SRC SRMS SRPK1 SRPK2 SRPK3 STK10 STK11 STK16 STK17A STK17B STK24 STK25 STK26 STK3 STK31 STK32A STK32B STK32C STK33 STK36 STK38 STK38L STK39 STK4 STK40 STKLD1 STRADA STYK1 SYK TAF1 TAF1L TAOK1 TAOK2 TAOK3 TBCK TEC TEK TESK1 TESK2 TGFBR1 TGFBR2 TLK1 TLK2 TNIK TNK1 TNK2 TNNI3K TP53RK TRIB1 TRIB2 TRIB3 TRIM24 TSSK1B TSSK2 TSSK3 TSSK6 TTBK1 TTK TXK TYK2 TYRO3 UHMK1 ULK1 ULK2 ULK3 ULK4 VRK1 VRK2 VRK3 WEE1 WHR1 WNK2 WNK4 YES1 ZAP70

Column: Table_1.xlsx-Additional_expression_plasmids-Official_Symbol
Genes (45): ACVR1B ACVR1C ACVRL1 BMP2K CDC42BPB CIT COQ8A EPHA10 EPHA6 FAM20A FASTK GASK1B GUCY2F HIPK2 IGF1R IRAK1 LRRK1 MAP3K11 MAP3K12 MAP3K13 MAP4K1 MAP4K2 MAP4K3 MAPK11 MINK1 MOK NEK9 NME3 NME4 NME7 PAK5 PDK2 PKN3 PLK2 PLK3 PRKD1 PTK7 SGK3 STK38L TAOK3 TEK TNK1 TRIB3 ULK4 WNK4
